Paper: PMC12331299
Source: Rummagene, which extracts columns of genes from supplementary tables. Genes are given as human symbols even where the study used another organism, and not in the table's order.

Column: ijo-67-03-05783.nxml-Table_II-CRGs
Genes (7): DBT, DLAT, FDX1, GCSH, GLS, LIAS, PDHA1
